Paper: PMC11004527
Source: Rummagene, which extracts columns of genes from supplementary tables. Genes are given as human symbols even where the study used another organism, and not in the table's order.

Column: main.nxml-Table_4-Gene_Name
Genes (25): MGST1, SLC2A3, RPA3, RPL30, RNF115, FAM110C, ZNF708, SF3A1, MFF, PFN2, ZNF630, CDC5L, CHRNB2, BAALC, PPM1L, EP300, KCNT2, ASCC1, ZNRF3, ULBP2, BLVRB, GLUD2, TPBG, FOSB, BBS10
